Source: Rummagene, which extracts columns of genes from supplementary tables. Genes are given as human symbols even where the study used another organism, and not in the table's order.

Genes (16): APOBEC3B, ATM, SAMHD1, BST2, SOX2, MAVS, APOBEC3F, ZNF93, SIRT6, TREX1, APOBEC3A, ZBTB16, ISG20, SRY, APOBEC3G, MOV10
Column: fchem-04-00028.nxml--Host_factors
Caption: al., 2007a,b; Kuramochi-Miyagawa et al., 2008; De Fazio et al., 2011; Marchetto et al., 201**3**  Host defense factors against L1APOBEC3AAPOBEC3BAPOBEC3FAPOBEC3GMOV10BST-2ISG20MAVSMx2RNase LSAMHD1TREX1ZAP/PARP13IFN1MeCP2KAP1/TRIM28SETDB1/ESETZNF93PLZFSIRT6SOX2SRYp53RbATMERCC1/XPFmiR-128piRNA-PIWI

Paper: PMC4924340
